Paper: PMC6454625
Gene lists read by software from the paper's tables and supplementary files (Rummagene). Names were converted to human gene symbols, whatever the organism studied; row order is not kept.

Column: 12885_2019_Article_5554.nxml--HUGO
Caption: Subsequently, we have performed supervised classification comparing 11**2**  The list of differentially expressed genes in visceral metastatic diseaseWDR6CDYLATP6V0A4CHADIDUAMYL5PREPRTN4IP1BTG2TPRG1ABHD14AKIF18AS100PBPBEND3
Genes (14): ABHD14A, ATP6V0A4, BEND3, BTG2, CDYL, CHAD, IDUA, KIF18A, MYL5, PREP, RTN4IP1, S100PBP, TPRG1, WDR6
